Paper: PMC11766545
Source: Rummagene, which extracts columns of genes from supplementary tables. Genes are given as human symbols even where the study used another organism, and not in the table's order.

Column: life-15-00099.nxml-Table_1-Target_mRNA
Genes (5): PDGFD, PIGF, PDGFC, PDGFA, GAPDH
